Paper: PMC8118281
Source: Rummagene, which extracts columns of genes from supplementary tables. Genes are given as human symbols even where the study used another organism, and not in the table's order.

Column: pgen.1009528.s019.xlsx-S5_Table-Unnamed_1
Caption: for the number of independent tests (p < 1.22 x 10−8) (Fig 3B and **S5 Table**)  Gene-based association of low-frequency variants with sib-shared facial traits in the PITT subsample.NumVar, number of variants tested per gene.(XLSX)  Click here for additional data file
Genes (53): GZMK, GRHPR, CYP4F8, ARSJ, EFEMP2, IL17RA, NBN, AGBL5, HERC6, BBS2, SLC10A2, CRHR2, CLASP2, ATAD3A, QSER1, AKR1A1, PRR12, TMC8, N4BP2, RTBDN, TRIM55, FBXO16, PTPN4, BCAS1, MRPS6, PLIN3, SLC35A3, CDK2, DAPK3, IL17RC, ELF1, TGM2, TMX2, TLE3, CACNA1A, MLLT1, GEMIN5, ITSN1, ESR1, EHHADH, DMBT1, RHOG, OR10A2, C8orf74, NAALAD2, GAD1, GREB1L, CLSPN, GRN, ZNF597, SLC5A3, ZPBP2, TTC39B

Column: pgen.1009528.s018.xlsx-S4_Table-Unnamed_22
Caption: threshold adjusted for the effective number of independent tests (p < 1.55 x 10−10; **S4 Table**)  Genome-wide association of common variants with sib-shared facial traits in the discovery samples (US, UK) and combined meta-analysis.The column ’Best Trait’ represents the index (1–1,048) of the sib-shared trait in which the lowest meta p-value (’Best P-value’) was found, together with the corresponding segment and quadrant in which the original trait was defined (’Best Segment’ and ’Best Quadrant’). MAF, minor allele frequency; SE, standard error.(XLSX)  Click here for additional data file
Genes (143): WNT16, CDH11, SPANXN1, GLRA1, MTA3, EEFSEC, BCL11B, EPHA3, NAV3, TBX3, PRDM16, STAG2, NREP, RSPO2, HCN1, PAX1, ASIC2, SEC13, TOX, RAD51B, ARHGEF4, EMX2, BBS9, MYMK, GLI3, ABCC4, TFAP2B, DAP, LHX6, LHFPL3, CDKN1C, THSD4, FAR2, NRG1, TRPS1, KIF6, WWTR1, KCTD15, ETAA1, ARHGAP24, HSPB1, WNT9B, MSRB3, ZNF585A, ARHGAP15, RUNX2, PLEKHA7, AXIN2, PTHLH, TRIM42, NOG, DVL3, RAP1A, SERTM1, CGA, MTURN, LRMDA, PRAG1, FOXP1, SOX9, GLIS1, DCHS1, PTTG1IP, EYA4, KAT6B, KCNS3, RIN2, TGFBR2, AHI1, INO80, MEIS1, ALB, TBX15, PXDN, SATB2, CSNK2A1, MSH4, CFAP221, TBX18, RNF150, CACNA2D3, MSRA, ZSCAN20, CRB1, CNBD1, ARMC8, VGLL3, TMEM244, ZEB2, DLEC1, EDARADD, PAX7, LTBP1, FTO, KRT33B, TYW1, LRP1B, TFRC, SLC27A6, FOXE1, NFIA, RYR2, MEIS2, SP140, FGF10, ADAMTS1, ITGA8, INTU, ZIC3, ANKEF1, IL1RAPL1, DLC1, CREB5, ARID1B, TFPI, ASTN2, MSX1, HMGA2, CYP26B1, HAND2, NRG3, BNC2, FSTL4, PALLD, PRSS23, FGF18, AVP, NHSL1, L3MBTL4, COL18A1, THADA, TCF7L2, COLEC10, ALX1, TWIST1, FAT4, PKDCC, LYPLAL1, ROR2, ITGA11, GATA4, KMT2B, MACF1
